Source: Rummagene, which extracts columns of genes from supplementary tables. Genes are given as human symbols even where the study used another organism, and not in the table's order.

Genes (6): CPA1, PLAT, EPHA2, CP, SLC25A1, PCYT1A
Column: gks594.nxml--Methods
Caption: in only one of the two datasets and evaluated by a second experimental approach (**Table 3**)  Members of the ABI3 regulon, their putative function and the methods used for their validationTPCTCTPCACPACTACTPACP

Genes (5): CP, PCYT1A, CPA1, SLC25A1, EPHA2
Column: gks594.nxml--Methods_1

Paper: PMC3458547
